Gene lists read by software from the paper's tables and supplementary files (Rummagene). Names were converted to human gene symbols, whatever the organism studied; row order is not kept.

Genes (6): CA9, CHUK, IKBKB, IKBKG, NFKB1, RELA
Column: 41598_2025_17288_MOESM1_ESM.xlsx-Table_S1_List_of_18_Programmed-Table_S1_List_of_18_Programmed_Cell_Death-Related_Genes

Genes (29): ANKRD13C, BCL2, BCL2L1, BMF, BRMS1, CAV1, CHEK2, CRYBA1, DAPK2, E2F1, IKBKG, ITGA5, ITGB1, MAP3K7, MCL1, MYBBP1A, NOTCH1, NTRK2, PDK4, PIK3CA, PTK2, PTRH2, SIK1, SNAI2, SRC, STK11, TFDP1, TLE1, TSC2
Column: 41598_2025_17288_MOESM1_ESM.xlsx-Table_S1_List_of_18_Programmed-Unnamed_1

Genes (891): AATF, ABL1, ABO, ACAA2, ACKR3, ACTA1, ACVR1, ACVR1B, ACVR1C, ACVR2A, ACVR2B, ACVRL1, ADORA1, ADORA2A, AEN, AGT, AGTR2, AIFM1, AKT1, AKT2, AKT3, AMH, AMHR2, ANKRD13C, ANXA6, APAF1, APP, APPL1, AR, ARHGDIB, ARHGEF2, ARID3B, ARL6IP5, ARMC10, ARRB2, ASAH2, ATAD5, ATF2, ATF3, ATF4, ATM, ATP2A1, ATP2A3, ATP2B2, ATP2B4, ATP5IF1, AVP, BAD, BAG3, BAG5, BAG6, BAK1, BAX, BBC3, BCAP31, BCL10, BCL2, BCL2A1, BCL2L1, BCL2L10, BCL2L11, BCL2L12, BCL2L14, BCL2L2, BCL3, BCLAF1, BDKRB2, BDNF, BECN1, BEX3, BID, BIK, BIRC2, BIRC3, BIRC6, BLOC1S2, BMF, BMI1, BMP2, BMP4, BMP5, BMP6, BMP7, BMP8A, BMP8B, BMPR1A, BMPR1B, BMPR2, BNIP3, BNIP3L, BOK, BRCA1, BRCA2, BRMS1, BRSK2, BTK, C5, C8orf44-SGK3, CAAP1, CAPN1, CAPN2, CASP1, CASP10, CASP12, CASP2, CASP3, CASP4, CASP5, CASP6, CASP7, CASP8, CASP8AP2, CASP9, CAV1, CCAR2, CCK, CCL27, CD14, CD24, CD244, CD27, CD28, CD38, CD3E, CD44, CD5, CD70, CD74, CDC42, CDIP1, CDKN1A, CDKN2B, CDKN2D, CEACAM5, CEACAM6, CEBPB, CFL2, CFLAR, CHAC1, CHCHD10, CHEK2, CHP1, CHP2, CHRD, CHUK, CIB1, CIDEB, CLCN7, CLU, COA8, COL2A1, COMP, CRADD, CREB3, CREB3L1, CREBBP, CRH, CRIP1, CRYBA1, CSDE1, CSF2, CSF2RB, CSNK2A1, CSNK2A2, CTH, CTNNA1, CTNNB1, CTSC, CTSH, CTTN, CUL1, CUL2, CUL3, CUL4A, CUL5, CWC27, CX3CL1, CX3CR1, CXCL12, CYCS, CYLD, CYP1B1, DAB2IP, DAP, DAP3, DAPK1, DAPK2, DAPK3, DAPL1, DAXX, DBH, DCC, DCN, DDIAS, DDIT3, DDIT4, DDX3X, DDX47, DDX5, DEDD, DEDD2, DELE1, DEPTOR, DFFA, DFFB, DIABLO, DIDO1, DNAJA1, DNAJC10, DNM1L, DPF2, DYRK2, E2F1, E2F2, E2F4, E2F5, EDA2R, EEF1A1, EEF1E1, EIF2AK3, EIF5A, ELL3, ENDOD1, ENDOG, ENO1, EP300, EPHA2, EPO, ERBB3, ERCC6, ERN1, ERN2, ERO1A, ERP29, ETFA, EXOG, EYA1, EYA2, EYA3, EYA4, FADD, FAF1, FAIM, FAIM2, FAM162A, FAS, FASLG, FASN, FASTK, FBH1, FBXW7, FEM1B, FGA, FGB, FGF10, FGF6, FGFR1, FGFR3, FGG, FHIT, FIGNL1, FIS1, FLCN, FLRT1, FNIP2, FOXO3, FST, FSTL1, FXN, FYN, FZD9, G0S2, GABARAP, GAS2, GATA1, GATA4, GCLC, GCLM, GDF5, GDF6, GDF7, GDNF, GFRAL, GGCT, GHITM, GHRL, GLRX2, GNAI2, GNAI3, GPER1, GPX1, GRINA, GSDME, GSK3A, GSK3B, GSKIP, GSN, GSTP1, GZMB, HDAC1, HELLS, HERPUD1, HGF, HIC1, HIF1A, HINT1, HIP1, HIP1R, HIPK1, HIPK2, HMGB2, HMOX1, HNRNPK, HRAS, HRK, HSPA1A, HSPA1B, HSPB1, HTRA2, HTT, HYAL2, HYOU1, ICAM1, ID1, ID2, ID3, ID4, IFI16, IFI27, IFI27L1, IFI27L2, IFI6, IFNB1, IFNG, IGF1, IKBKB, IKBKE, IKBKG, IL12A, IL19, IL1A, IL1B, IL1R1, IL1RAP, IL2, IL20RA, IL3, IL33, IL3RA, IL4, IL6R, IL7, IL9, INCA1, ING2, ING5, INHBA, INHBB, INHBC, INHBE, INS, IRAK1, IRAK2, IRAK3, IRAK4, ITGA5, ITGA6, ITGAM, ITGAV, ITGB1, ITM2C, ITPR1, ITPRIP, IVNS1ABP, JAK2, JMJD7-PLA2G4B, JMY, JUN, KCNMB1, KDM1A, KDR, KITLG, KRAS, KRT18, KRT8, LCK, LEFTY1, LEFTY2, LGALS12, LGALS3, LIMK1, LMNA, LMNB1, LMNB2, LRRK2, LSR, LTBP1, LTBR, LY96, MADD, MAEL, MAGEA3, MAGED1, MAL, MAP2K1, MAP2K2, MAP2K5, MAP3K1, MAP3K14, MAP3K5, MAP3K7, MAPK1, MAPK11, MAPK12, MAPK13, MAPK14, MAPK3, MAPK7, MAPK8, MAPK8IP1, MAPK8IP2, MAPK9, MAPKAPK2, MAPKAPK3, MARCHF7, MAZ, MCL1, MDM2, MEIS3, MELK, METTL21C, MFF, MIF, MKNK2, MLH1, MLLT11, MMP9, MNT, MOAP1, MPV17L, MSH2, MSH6, MSX1, MTOR, MUC1, MUL1, MYBBP1A, MYC, MYD88, MYL11, NAA80, NAB2, NACC2, NANOS3, NBN, NCK1, NCK2, NCOA3, NDUFA13, NDUFS3, NF1, NFAT5, NFATC1, NFATC2, NFATC3, NFATC4, NFE2L2, NFKB1, NFKBIA, NGF, NGFR, NHERF1, NKX3-1, NLE1, NME5, NMT1, NOC2L, NODAL, NOG, NOL3, NONO, NOS3, NOTCH1, NOX1, NR4A2, NRAS, NRP1, NT5C3A, NTRK1, NTRK2, NUMA1, NUPR1, OAZ3, OPA1, P2RX4, P2RX6, P2RX7, P4HB, PAK2, PAK5, PARK7, PARL, PARP1, PARP2, PAWR, PCF11, PCGF2, PDCD10, PDCD5, PDCD6, PDE3A, PDIA3, PDK1, PDK2, PDK4, PDPK1, PDX1, PEA15, PELI3, PERP, PF4, PHIP, PHLDA3, PIAS4, PIDD1, PIH1D1, PIK3CA, PIK3CB, PIK3CD, PIK3CG, PIK3R1, PIK3R2, PIK3R3, PIK3R5, PINK1, PITX2, PLA1A, PLA2G10, PLA2G12A, PLA2G12B, PLA2G1B, PLA2G2A, PLA2G2C, PLA2G2D, PLA2G2E, PLA2G2F, PLA2G3, PLA2G4A, PLA2G4B, PLA2G4E, PLA2G5, PLA2G6, PLAGL2, PLAUR, PLCG1, PLCG2, PLEKHF1, PLSCR3, PMAIP1, PML, POLB, POMP, POU4F1, POU4F2, PPARD, PPIA, PPIF, PPM1F, PPP1CA, PPP1R13B, PPP1R15A, PPP2CA, PPP2CB, PPP2R1A, PPP2R1B, PPP3CA, PPP3CB, PPP3CC, PPP3R1, PPP3R2, PRDX2, PRELID1, PRF1, PRKACA, PRKACB, PRKACG, PRKAR1A, PRKAR1B, PRKAR2A, PRKAR2B, PRKCA, PRKCB, PRKCD, PRKCG, PRKDC, PRKN, PRKRA, PRKX, PRODH, PSEN1, PSMA1, PSMA2, PSMA3, PSMA4, PSMA5, PSMA6, PSMA7, PSMA8, PSMB1, PSMB10, PSMB11, PSMB2, PSMB3, PSMB4, PSMB5, PSMB6, PSMB7, PSMB8, PSMB9, PSMC1, PSMC2, PSMC3, PSMC4, PSMC5, PSMC6, PSMD1, PSMD10, PSMD11, PSMD12, PSMD13, PSMD14, PSMD2, PSMD3, PSMD4, PSMD6, PSMD7, PSMD8, PSME1, PSME2, PSME3, PSME4, PSMF1, PTEN, PTGIS, PTGS2, PTH, PTK2, PTPMT1, PTPN1, PTPN2, PTPRC, PTRH2, PTTG1IP, PXDN, PXN, PYCARD, QARS1, QRICH1, RAC1, RAC2, RAC3, RACK1, RAD9A, RAF1, RB1, RB1CC1, RBCK1, RBL1, RBL2, RBX1, RELA, RET, RFFL, RHOA, RHOT1, RHOT2, RHOV, RIPK1, RIPK3, RNASE1, RNASE3, RNF183, RNF186, RNF34, RNF41, RNH1, ROCK1, ROCK2, RPL11, RPL26, RPS27L, RPS3, RPS6KB1, RPS6KB2, RPS7, RRM2B, RRN3, RRP8, RTKN2, RTL10, S100A8, S100A9, SAP18, SATB1, SCG2, SCN2A, SCRT2, SELENOK, SELENOS, SEM1, SENP1, SEPTIN4, SERINC3, SERPINE1, SERPINF2, SFN, SFPQ, SFRP1, SFRP2, SGK3, SGMS1, SGPL1, SGPP1, SH2D2A, SH3RF1, SHC2, SHH, SHISA5, SIAH1, SIAH2, SIGMAR1, SIK1, SIRT1, SIVA1, SKIL, SKP1, SLC25A31, SLC25A4, SLC25A5, SLC25A6, SLC35F6, SLFN12, SLK, SMAD1, SMAD2, SMAD3, SMAD4, SMAD5, SMAD6, SMAD7, SMAD9, SMURF1, SMURF2, SNAI1, SNAI2, SNW1, SOD1, SOD2, SORT1, SP1, SP100, SPHK1, SPHK2, SPI1, SPTAN1, SRC, SREBF1, SRPX, SST, SSTR3, STK11, STK24, STK25, STK3, STK4, STOML2, STRADB, STX4, STYXL1, SUFU, SYVN1, TAF9, TAF9B, TANK, TCF7L2, TERT, TFAP2A, TFDP1, TFDP2, TFPT, TGFB1, TGFB2, TGFB3, TGFBR1, TGFBR2, THBS1, THBS2, THBS3, THBS4, TICAM1, TICAM2, TIMM50, TIMP3, TLE1, TLE5, TLR3, TLR4, TM2D1, TMBIM1, TMBIM6, TMC8, TMEM102, TMEM109, TMEM117, TMEM14A, TMEM161A, TNF, TNFAIP3, TNFRSF10A, TNFRSF10B, TNFRSF10C, TNFRSF10D, TNFRSF12A, TNFRSF1A, TNFRSF1B, TNFRSF25, TNFSF10, TNFSF12, TOP1, TOP2A, TOPORS, TP53, TP53BP2, TP63, TP73, TPD52L1, TPT1, TRADD, TRAF1, TRAF2, TRAF7, TRAP1, TREM2, TRIAP1, TRIB3, TRIM32, TRIM39, TSC2, TXNDC12, TYROBP, UACA, UBB, UBE2K, UBE4B, UBQLN1, UMOD, UNC5B, URI1, USP25, USP28, USP47, VDAC2, VEGFA, VIM, VNN1, WDR35, WFS1, WNT4, WWOX, XBP1, XIAP, YAP1, YBX3, YWHAB, YWHAE, YWHAG, YWHAH, YWHAQ, YWHAZ, ZBTB14, ZC3HC1, ZDHHC3, ZFYVE16, ZFYVE9, ZMYND11, ZNF205, ZNF304, ZNF385A, ZNF385B, ZNF622, ZSWIM2
Column: 41598_2025_17288_MOESM1_ESM.xlsx-Table_S1_List_of_18_Programmed-Unnamed_2

Genes (636): ABL1, ABL2, ABTB2, ACAT2, ACER2, ACTL6A, ADRA1A, ADRB2, AGER, AKT1, AKT1S1, AMBRA1, ARHGAP4, ARL13B, ARPP19, ATF6, ATG10, ATG101, ATG12, ATG13, ATG14, ATG16L1, ATG2A, ATG2B, ATG3, ATG4A, ATG4B, ATG4C, ATG4D, ATG5, ATG7, ATG9A, ATG9B, ATM, ATP13A2, ATP6V0A1, ATP6V0A2, ATP6V0B, ATP6V0C, ATP6V0D1, ATP6V0D2, ATP6V0E1, ATP6V0E2, ATP6V1A, ATP6V1B1, ATP6V1B2, ATP6V1C1, ATP6V1C2, ATP6V1D, ATP6V1E1, ATP6V1E2, ATP6V1G1, ATP6V1G2, ATP6V1H, AUP1, BAD, BAG3, BCL2, BCL2L1, BCL2L11, BECN1, BECN2, BHLHE40, BHLHE41, BMAL1, BMF, BMP1, BMP2, BMP3, BMP4, BMP5, BMP6, BMPR2, BNIP3, BNIP3L, BOK, C9orf72, CALCA, CALCOCO2, CAMKK2, CAPN1, CAPNS1, CASP1, CASP3, CDAN1, CDC37, CDH6, CDK5, CDK5R1, CETN1, CFTR, CHMP2A, CHMP2B, CHMP3, CHMP4A, CHMP4B, CHMP4C, CHMP6, CHMP7, CHRD, CISD2, CLEC16A, CLN3, CLOCK, CLU, CNN1, CPS1, CPTP, CPZ, CRX, CRY1, CSF1, CSNK2A1, CSNK2A2, CSNK2B, CTF1, CTHRC1, CTSA, CTSK, CTTN, CYP21A2, DAP, DAPK1, DAPK2, DAPK3, DAPL1, DCN, DDIT3, DDRGK1, DEPDC5, DEPP1, DEPTOR, DHRSX, DIRAS1, DKK1, DNAJC19, DNM1L, DNPEP, DPY30, DRAM1, DRAM2, DYNC1H1, DYNC1I1, DYNC1I2, DYNC1LI1, DYNC1LI2, DYNLL1, DYNLL2, EEF1A1, EEF1A2, EFNB2, EIF2AK4, EIF4G1, EIF4G2, ELAPOR1, EMP2, ENTREP3, EP300, EPAS1, EPM2A, ERCC4, ERN1, EXOC1, EXOC4, EXOC7, EXOC8, FBXL2, FBXO7, FBXW7, FEZ1, FEZ2, FGF23, FLCN, FOXK1, FOXK2, FOXO1, FOXO3, FRMD5, FTH1, FTL, FUCA2, FUNDC1, FYCO1, FZD5, GABARAP, GABARAPL1, GABARAPL2, GAL3ST3, GALNT2, GAPDH, GATA4, GBA1, GFAP, GNAI3, GOLGA2, GPR137, GPR137B, GPSM1, GSK3A, GSK3B, GUK1, HAX1, HBB, HCAR2, HDAC6, HERC1, HGF, HIF1A, HMGB1, HMOX1, HNRNPC, HSF1, HSP90AA1, HSP90AB1, HSPA8, HSPB1, HSPB8, HTR2B, HTRA2, HTT, HUWE1, IAPP, IFI16, IFNA1, IFNA10, IFNA13, IFNA14, IFNA16, IFNA17, IFNA2, IFNA21, IFNA4, IFNA5, IFNA6, IFNA7, IFNA8, IFNG, IFT20, IFT88, IGF1, IKBKG, IL10, IL10RA, IL3, IL4, IL6, INS, IRF4, IRGM, ITPR1, JAK2, KAT2A, KAT5, KAT8, KDM4A, KDR, KEAP1, KERA, KIF25, KLHL11, KLHL22, KLHL3, KLRF1, KRABD3, LACRT, LAMB1, LAMP1, LAMP2, LAMP3, LAMTOR1, LAMTOR2, LAMTOR3, LAMTOR4, LAMTOR5, LARP1, LCOR, LEP, LEPR, LETM2, LGALS8, LGALS9, LRP5, LRRK2, LRSAM1, LST1, LTBP4, LZTS1, MAP1LC3A, MAP1LC3B, MAP1LC3C, MAP3K7, MAPK10, MAPK15, MAPK3, MAPK8, MAPT, MCL1, MEFV, MEPE, MET, MFN1, MFN2, MFSD8, MID2, MLST8, MOCS2, MRPL20, MRPL3, MT3, MTCH1, MTCL1, MTCL2, MTCL3, MTDH, MTERF3, MTM1, MTMR14, MTMR3, MTMR4, MTMR8, MTMR9, MTOR, MVB12A, MVB12B, NAT16, NBR1, NCOA4, NEDD4, NEK7, NFATC1, NLRP6, NOD1, NOD2, NOTCH1, NPAS2, NPC1, NPRL2, NR1D2, NRBF2, NRBP2, NUPR1, OPTN, ORMDL3, OSBPL7, P2RY13, PAFAH1B2, PARK7, PARL, PCNT, PDK1, PDPK1, PDZD11, PER1, PEX5, PGAM5, PGK1, PGM1, PHB2, PHF23, PIK3C2A, PIK3C3, PIK3CA, PIK3CB, PIK3R2, PIK3R4, PIKFYVE, PIM2, PINK1, PIP4K2A, PIP4K2B, PIP4K2C, PJVK, PLEKHF1, PLEKHG2, PLEKHM1, PLIN2, PLIN3, PLK2, PLK3, PLXNA4, PM20D1, POLDIP2, POLR3A, PRKAA1, PRKAA2, PRKAB1, PRKAB2, PRKACA, PRKAG1, PRKAG2, PRKAG3, PRKD1, PRKN, PROK2, PRXL2C, PSAP, PTH, PTPN22, PWWP3A, PXK, PYCARD, PYDC1, QSOX1, RAB12, RAB1B, RAB20, RAB33A, RAB33B, RAB39B, RAB3GAP1, RAB3GAP2, RAB5A, RAB7A, RAB8A, RALB, RASIP1, RB1CC1, RELL1, RETREG1, RETREG3, REV3L, RHEB, RIMS2, RIPK2, RMC1, RNASE1, RNF152, RNF41, RNF5, ROCK1, RORB, RPL28, RPS27A, RPTOR, RRAGA, RRAGB, RRAGC, RRAGD, RTF2, RUBCN, RUFY4, RUNX2, RUVBL1, SCFD1, SCOC, SEC22B, SEMA3A, SEMA4D, SERPINF1, SESN1, SESN2, SESN3, SH3BP4, SH3GLB1, SIRT1, SIRT2, SLC17A9, SLC26A11, SLC38A9, SLTM, SMAD1, SMAD4, SMAD5, SMAD9, SMCR8, SMG1, SNCA, SNRNP70, SNX32, SNX5, SNX6, SOAT2, SOS1, SOST, SP7, SPTLC1, SPTLC2, SQSTM1, SRC, SREBF1, SREBF2, ST8SIA4, STAT3, STBD1, STING1, STK11, STUB1, SUPT5H, SVIP, SYNPO2, TAB2, TAB3, TBC1D12, TBC1D14, TBC1D25, TBC1D5, TBK1, TEX264, TFAP2C, TFEB, TGFB1, TICAM1, TIGAR, TLK2, TLR8, TMEM150A, TMEM150B, TMEM150C, TMEM39A, TMEM39B, TMEM59, TNFRSF11A, TNFRSF11B, TNFSF11, TOMM20, TOMM22, TOMM40, TOMM5, TOMM6, TOMM7, TOMM70, TOP2A, TP53, TP53INP1, TP53INP2, TPCN1, TPCN2, TRAF6, TRAP1, TREM2, TRIB3, TRIM13, TRIM14, TRIM21, TRIM22, TRIM27, TRIM34, TRIM38, TRIM5, TRIM6, TRIM65, TRIM68, TRIM8, TRIML1, TRIML2, TSC1, TSC2, TSG101, TSPO, TUBA1A, TUBA1B, TUBA1C, TUBA3C, TUBA3D, TUBA3E, TUBA4A, TUBA4B, TUBA8, TUBAL3, TUBB1, TUBB2A, TUBB2B, TUBB3, TUBB4A, TUBB4B, TUBB6, TUBB8, TUBB8B, U2AF1, U2AF2, UBA5, UBA52, UBAP1, UBB, UBC, UBE2N, UBE2V1, UBQLN1, UBQLN2, UBQLN4, UCHL1, UFC1, UFL1, UFM1, ULK1, ULK2, ULK3, USP10, USP13, USP30, USP32, USP33, USP36, USP9Y, UVRAG, VCP, VDAC1, VIM, VMP1, VPS13C, VPS13D, VPS26A, VPS26B, VPS28, VPS35, VPS37A, VPS37B, VPS37C, VPS37D, WAC, WASHC1, WBP11, WDFY3, WDR24, WDR41, WDR45, WDR45B, WDR6, WDR75, WDR81, WIPI1, WIPI2, WNT10B, WNT16, WNT5A, XBP1, ZBTB17, ZC3H12A, ZDHHC8, ZKSCAN3, ZKSCAN4, ZMPSTE24, ZNF416, ZNF554, ZNF599, ZNF831
Column: 41598_2025_17288_MOESM1_ESM.xlsx-Table_S1_List_of_18_Programmed-Unnamed_3

Genes (1816): AADAC, ABCA1, ABCC5, ABHD14A, ABHD3, ABHD5, ABI1, ABL2, ABTB2, ACBD3, ACD, ACOT13, ACP6, ACSL5, ACTB, ACVR1, ACVR1B, ACVR2A, ADAM10, ADAM12, ADAM17, ADAMTS3, ADAMTS5, ADAT1, ADCY3, ADCY7, ADCY8, ADH7, ADNP2, ADO, ADORA1, ADRB2, AFF4, AGBL5, AGO3, AGPAT1, AHI1, AHNAK2, AHR, AHSA1, AK1, AK2, AKAP12, AKAP17A, AKAP8L, AKAP9, AKR1C1, AKR1C3, ALDH1B1, ALDH3B2, ALDH5A1, ALG6, ALG8, AMD1, AMOTL2, AMPD3, AMPH, ANAPC13, ANAPC15, ANKFY1, ANKRD10, ANKRD12, ANP32A, ANTXR1, ANXA1, ANXA10, AP1AR, AP1S1, AP2A2, AP3B2, AP3M2, AP3S2, AP5Z1, APBA2, APC, APEX2, APOL1, APP, APPBP2, ARAP2, AREG, ARF3, ARFGAP3, ARFGEF2, ARHGAP12, ARHGAP45, ARHGDIA, ARHGDIB, ARHGEF2, ARHGEF3, ARHGEF7, ARID3B, ARID4B, ARIH1, ARL5A, ARL8B, ARMCX2, ARMCX3, ARMCX6, ARPC1B, ARPP19, ARSJ, ART4, ASS1, ASTE1, ATF1, ATF2, ATF3, ATF4, ATF7IP, ATG14, ATP10A, ATP10B, ATP10D, ATP11A, ATP11B, ATP11C, ATP12A, ATP1A1, ATP1A2, ATP1A3, ATP1A4, ATP1B1, ATP1B2, ATP1B3, ATP2A1, ATP2A2, ATP2A3, ATP2B1, ATP2B2, ATP2B3, ATP2B4, ATP2C1, ATP2C2, ATP4A, ATP4B, ATP5MC1, ATP5ME, ATP6V0A2, ATP6V0E2, ATP6V1B2, ATP6V1C1, ATP7A, ATP7B, ATP8A1, ATP8A2, ATP8B1, ATP8B3, ATP8B4, ATP9A, ATP9B, ATR, ATRIP, ATRN, ATXN10, ATXN3, AURKA, AURKB, AXIN1, AZI2, B3GAT3, B3GNT2, B4GALT6, B4GAT1, BACH1, BAD, BAG3, BAG5, BAHD1, BAK1, BARD1, BAX, BAZ2A, BAZ2B, BCL2, BCL2A1, BCL2L1, BCL7C, BCS1L, BDH1, BDH2, BDNF, BET1, BEX3, BHLHE40, BIN3, BIRC5, BLCAP, BLOC1S1, BMP1, BMP2, BMP4, BNIP3, BNIP3L, BOLA1, BPGM, BRAF, BRAP, BRCC3, BRD1, BRD2, BRD4, BRF2, BRIP1, BRWD1, BSCL2, BSDC1, BTD, BTG1, BTN2A1, BTN2A2, BTN3A1, BTN3A3, BUB1, C11orf71, C1orf216, C3orf52, C6orf120, C6orf89, C9orf40, CA6, CADM1, CALD1, CALU, CAMTA2, CAPN2, CAPNS1, CARD10, CASK, CASP2, CAV2, CBFA2T2, CBLB, CBLL1, CBR3, CBY1, CCDC15, CCDC28A, CCDC28B, CCDC68, CCDC85B, CCDC93, CCL2, CCN1, CCN2, CCN3, CCNA1, CCNA2, CCND1, CCND2, CCND3, CCNE1, CCNF, CCNG2, CCNJ, CCNK, CCNL1, CCNL2, CCNT1, CCNT2, CCR1, CCSER2, CD302, CD40, CD47, CD55, CDC20, CDC25A, CDC25C, CDC42, CDC42EP3, CDC45, CDC6, CDC7, CDCA3, CDCA4, CDCA7, CDH11, CDH15, CDH2, CDH3, CDK1, CDK10, CDK17, CDK19, CDK2, CDK5, CDK8, CDK9, CDKL3, CDKN1A, CDKN1C, CDKN2AIP, CDKN2B, CDKN2C, CDKN2D, CDKN3, CDR2, CDR2L, CDYL, CEBPB, CEBPD, CEBPG, CELF1, CENPI, CENPS, CEP112, CEPT1, CFLAR, CGRRF1, CHAC1, CHEK1, CHIC2, CHKA, CHORDC1, CHPF2, CHST2, CHTOP, CHUK, CISD1, CITED2, CKLF, CLCF1, CLCN3, CLCN6, CLDN11, CLDN14, CLIP2, CLK1, CLK4, CLN5, CLN6, CLTB, CLU, CMC4, CNIH3, CNKSR1, CNN2, CNNM4, CNOT4, CNPY2, COA1, COA4, COL17A1, COL3A1, COL4A1, COL4A2, COMT, COPS2, COPS7B, COQ10B, CORO1A, COX16, CPAP, CPE, CPT1A, CRADD, CREB1, CREBBP, CREBZF, CRIM1, CSDE1, CSF2, CSGALNACT2, CSNK1G1, CSNK1G2, CSNK2A1, CSNK2A2, CSTF1, CSTF2T, CSTF3, CTCF, CTDSPL, CTH, CTNNA1, CTNNB1, CTNNBIP1, CTNND1, CTNS, CTPS1, CTSC, CTSL, CTTN, CUL3, CUL7, CUX1, CXCL2, CXCL3, CXCL8, CXXC1, CYB5A, CYCS, CYP1B1, CYP24A1, CYTH2, DAAM1, DAG1, DAPK1, DARS2, DAXX, DBF4, DBI, DCAF8, DCP1A, DCTN4, DCTPP1, DCUN1D2, DDAH2, DDIT3, DDIT4, DDR2, DEAF1, DENND4C, DEPDC1B, DEPTOR, DERA, DET1, DFFB, DHFR, DHODH, DHRS1, DHRS11, DHRS3, DHX34, DHX8, DKK1, DLGAP4, DMTF1, DNA2, DNAAF2, DNAJA1, DNAJB1, DNAJB14, DNAJB2, DNAJB4, DNAJB6, DNAJB9, DNMT3B, DNPH1, DOK1, DOK4, DOLK, DPM2, DPM3, DPY19L1, DSE, DST, DTYMK, DUSP1, DUSP10, DUSP12, DUSP5, DUT, DYNC1LI1, DYNLL1, DYRK3, E2F1, EBAG9, EBP, EDN1, EEF1AKMT3, EEF2KMT, EEIG1, EFEMP1, EFEMP2, EFHD2, EFNA4, EFNB1, EGLN2, EGR1, EHD3, EHMT2, EID1, EIF1, EIF2AK3, EIF2B1, EIF3A, EIF3L, EIF4E, EIF5, EIF5A2, EIF6, ELF1, ELK1, ELK4, ELL, ELOA, ELOF1, ELOVL6, ELP5, EMC9, EML3, EML4, EN1, ENC1, ENDOD1, ENDOG, ENSA, ENTREP1, EP300, EPHA2, EPS8L2, ERBB2, ERBB4, ERCC4, ERCC5, EREG, ERG28, ERLIN1, ERLIN2, ERMP1, ERO1A, ERVW-1, ETFB, ETS1, ETS2, ETV3, EXO1, EXOG, EXOSC4, EXTL2, EZH1, EZH2, EZR, F11R, F2R, F2RL1, FA2H, FABP4, FAM13A, FAM169A, FAM53C, FAM86B1, FAM8A1, FANCA, FANCF, FANCL, FARSA, FAS, FASN, FASTK, FBN1, FBXL12, FBXL18, FBXO31, FBXO38, FBXO5, FBXO9, FDXR, FECH, FEM1B, FEM1C, FERMT1, FGD6, FGF13, FGF2, FGFBP1, FGFR1, FGFR4, FHOD1, FICD, FIRRM, FJX1, FKBP4, FKTN, FLOT1, FMO1, FN1, FNBP4, FNTA, FNTB, FOCAD, FOS, FOSL2, FOXD1, FOXJ3, FOXL2, FPGT, FRS2, FTH1, FTL, FUCA1, FUT4, FXR1, FXYD2, FYN, FZD1, FZD7, GABARAPL1, GABBR1, GABBR2, GABPA, GADD45A, GAK, GALNT10, GALNT14, GALNT2, GALNT6, GAREM1, GATC, GBP1, GCC1, GCHFR, GCLC, GCLM, GDF15, GDNF, GEM, GEMIN4, GEMIN6, GFPT1, GGCX, GGPS1, GINS2, GINS4, GJC1, GJD3, GK, GLB1, GLIPR1, GLRX, GLRX5, GM2A, GMEB1, GMEB2, GMFB, GMNN, GMPR2, GNA13, GNAI1, GNAI3, GNAS, GNB1, GNB2, GNPDA1, GNPNAT1, GOLGA2, GOLGA4, GOLGA5, GOLGB1, GOLPH3, GOLPH3L, GON4L, GPAA1, GPATCH3, GPATCH8, GPBP1L1, GPI, GPNMB, GPR107, GPR137B, GPR161, GPR176, GPR3, GPRC5A, GPRC5B, GPX2, GRB10, GSE1, GSK3B, GSTP1, GSTT2, GTF2B, GTF2H1, GTF2IRD1, GTF3C2, GTPBP2, H2AX, HADH, HAUS6, HBEGF, HBP1, HCFC1R1, HCRT, HDAC1, HDAC5, HDDC2, HECA, HELLS, HEMK2, HERC4, HERPUD1, HES1, HEXIM1, HEY1, HGF, HGFAC, HHEX, HIC2, HILPDA, HINFP, HINT1, HIPK3, HIVEP1, HIVEP2, HJURP, HK2, HLA-C, HLA-DPA1, HLA-DQA1, HMBOX1, HMBS, HMGA1, HMOX1, HMOX2, HNF1B, HNRNPA2B1, HNRNPC, HOOK2, HOPX, HOXA1, HOXA10, HOXA9, HOXB7, HOXD1, HPGD, HRAS, HRH1, HS1BP3, HSD17B10, HSF1, HSF2, HSP90AA1, HSP90AB1, HSPA13, HSPA1B, HSPA2, HSPA4, HSPA4L, HSPA6, HSPB1, HSPBAP1, HSPD1, HSPE1, HSPH1, HTT, HUS1, HYAL2, IBTK, ICAM1, ICAM3, ICMT, ID1, ID3, IER3, IFI16, IFIT5, IFRD2, IGF1R, IGF2BP3, IGFBP1, IGFBP2, IGFBP3, IGFBP5, IKBKB, IKBKG, IKZF5, IL11, IL13RA1, IL13RA2, IL15, IL18, IL1A, IL24, IL3, IL6, IL6R, IL6ST, IL9, ILRUN, IMP3, INAVA, ING1, INHBA, INHBB, INPP5E, INSL3, INSR, INTS5, INTS9, IP6K1, IP6K2, IQCB1, IQCC, IRF1, IRF4, IRF7, IRF9, IRS1, IRS2, ISG15, ISOC1, ISOC2, IST1, ITCH, ITGA2, ITGA5, ITGA6, ITGA7, ITGAL, ITGB3, ITGB4, ITGB5, ITGB6, ITGB8, ITSN1, ITSN2, IVD, IVNS1ABP, JADE1, JAG1, JMJD1C, JMJD6, JPT2, JRK, JUN, JUND, KANK1, KANK2, KCNA5, KCNH4, KCNK1, KCTD14, KDM2A, KDM3A, KDM4A, KDM4B, KDM5B, KDM6A, KDM6B, KHDRBS1, KHNYN, KIAA1549L, KIF15, KIF18B, KIF20A, KIF2A, KIF3C, KIFC1, KIN, KITLG, KIZ, KLF10, KLF11, KLF12, KLF3, KLF4, KLF5, KLF6, KLF9, KLHL24, KLHL27, KMT2B, KMT2D, KPNA5, KPNB1, LAGE3, LAMTOR3, LANCL1, LAPTM5, LARP4, LARP6, LBH, LCAT, LCK, LCMT2, LCOR, LCP1, LDOC1, LEF1, LGALS3, LHFPL2, LIF, LIN37, LIPA, LIPT1, LMBR1L, LMNB1, LMNB2, LONP1, LOX, LOXL1, LOXL2, LRIF1, LRIG2, LRP6, LRP8, LRRC8E, LSM2, LSS, LTA, LUC7L, LYN, LYPD1, LYPD3, LYSET, LYST, LZTS3, M6PR, MAFF, MAFG, MALL, MANSC1, MAP1LC3B, MAP1S, MAP2K3, MAP2K4, MAP2K5, MAP2K6, MAP3K1, MAP3K14, MAP3K2, MAP3K5, MAP3K9, MAP4K2, MAP4K3, MAP4K5, MAPK14, MAPK7, MAPK8, MARCKSL1, MARK3, MAT2A, MAU2, MBNL2, MBP, MBTPS2, MCAT, MCCC2, MCL1, MCM10, MCM2, MCM3, MCM4, MCM5, MCM6, MCM7, MCM8, MDFIC, MDH2, MEAK7, MECP2, MED13L, MED17, MED22, MEF2A, MEF2D, MEGF9, MEIS2, MELTF, METTL18, MFHAS1, MGST2, MIA2, MID2, MKI67, MKLN1, MKNK2, MKRN1, MLF1, MLH1, MLLT11, MLPH, MLXIP, MMAB, MMP1, MMP10, MMP11, MMP13, MORC3, MPC1, MPHOSPH9, MPPE1, MPZL2, MREG, MRPL18, MRPL24, MRPL34, MRPL36, MRPL40, MRPL57, MRPS11, MRPS14, MRPS34, MRTFA, MSRB2, MSX1, MT1H, MT1X, MTF1, MTHFD2, MTM1, MTMR1, MTMR3, MTPAP, MTUS1, MXD4, MXI1, MYBL2, MYC, MYCBP, MYL9, MYLK, MYO9A, MYT1, N4BP1, N4BP2L1, N4BP2L2, NAA40, NAAA, NAB2, NAMPT, NASP, NAV2, NAV3, NCF2, NCOA1, NCOA3, NCOA6, NCOR1, NCOR2, NDEL1, NDRG1, NDUFA3, NDUFA7, NDUFAF7, NDUFB7, NDUFS6, NEDD4L, NEIL3, NEK2, NEU1, NF2, NFAT5, NFATC1, NFE2L1, NFE2L2, NFIL3, NFIX, NFKB1, NFKBIA, NFRKB, NFYA, NGF, NHLRC2, NHP2, NID1, NIPBL, NLK, NLRP3, NMB, NME2, NME3, NME7, NMU, NNMT, NOTCH1, NPC1, NPIPA1, NQO1, NR1D2, NR2C2, NR2F1, NR2F6, NR5A1, NRAS, NRBF2, NREP, NRF1, NRG1, NRGN, NSMAF, NT5C3A, NTHL1, NUBPL, NUDT1, NUDT19, NUDT4, NUDT6, NUMB, NUP50, NUP58, NXF1, OASL, OAZ1, OGA, OPTN, ORC1, ORC2, ORC3, ORC4, ORC5, ORC6, OSBP, OSBPL2, OSBPL3, OSER1, OSGIN1, OSTF1, P4HA2, PAFAH1B1, PAGR1, PAIP1, PALLD, PAQR4, PARD6A, PARP2, PAX8, PCDH7, PCNX1, PCSK6, PCYOX1L, PDCD4, PDCD5, PDE10A, PDE4DIP, PDGFB, PDLIM5, PDSS1, PDYN, PDZD2, PELO, PER1, PER2, PER3, PEX11B, PEX12, PFKFB3, PGAP2, PGAP3, PGF, PGM3, PGP, PGPEP1, PGRMC1, PGRMC2, PHB1, PHF1, PHF3, PHLDA1, PHTF1, PI4K2A, PIAS4, PIGC, PIGF, PIGK, PIGN, PIGO, PIK3CA, PIK3R2, PIM1, PIMREG, PIP4K2B, PITX1, PJA2, PKD1, PKNOX1, PKP4, PLA2G15, PLA2G4A, PLA2R1, PLAGL2, PLAU, PLCD1, PLCL2, PLCXD1, PLEKHB2, PLEKHF1, PLEKHM1, PLEKHO2, PLGRKT, PLIN2, PLK1, PLK2, PLK3, PLPP1, PLXNA1, PLXNA2, PLXNA3, PMAIP1, PMP22, PMPCA, PMS1, PNISR, PNN, PNPLA4, PNRC1, POGLUT1, POGLUT2, POLA2, POLD1, POLE2, POLM, POLR1A, POLR1B, POLR2I, POLR2L, POLR3K, POMP, PON2, POP5, POR, PORCN, POU2F1, PPAN, PPARD, PPARG, PPIC, PPIF, PPL, PPM1F, PPOX, PPP1CA, PPP1R15A, PPP1R3C, PPP1R7, PPP1R8, PPP2CB, PPP2R2A, PPP2R2D, PPP2R5B, PPP3CA, PRDM10, PRDM4, PRDX2, PRDX4, PRG2, PRIM1, PRKCD, PRKD2, PRMT7, PRR16, PRRC1, PRRC2B, PRRG4, PRSS23, PSEN1, PSG1, PSG2, PSG4, PSG6, PSG7, PSG9, PSMB10, PSMB9, PSMD12, PSMD3, PSME3, PSPH, PSRC1, PTBP2, PTBP3, PTCD2, PTDSS1, PTGS1, PTGS2, PTHLH, PTP4A1, PTPN18, PTPRN2, PTRH2, PTX3, PUDP, PUM1, PWP2, PWWP3A, PXMP2, PXMP4, PYCARD, PYCR3, QSOX1, R3HCC1L, RAB11FIP1, RAB22A, RAB27A, RAB29, RAB38, RAB40B, RAB5A, RAB6A, RAB7A, RAB8B, RAB9A, RABEP1, RABGAP1, RABGEF1, RABGGTB, RABIF, RAC1, RAC2, RAD1, RAD17, RAD51C, RAD54B, RAD9A, RALGAPB, RALGDS, RANBP6, RARB, RASAL2, RASSF1, RB1, RB1CC1, RBL2, RBM25, RBM38, RBM39, RBM48, RBM8A, RCAN1, RCAN3, RCBTB1, REL, RELA, RELB, RELN, RESF1, RETREG2, RFC2, RFC3, RFC4, RFC5, RGL1, RGS17, RGS2, RGS4, RGS7, RHBDF1, RHOB, RHOBTB3, RHOD, RHOF, RHOQ, RIDA, RIOK3, RIPK1, RIPK2, RIPOR1, RIT1, RLF, RMDN3, RMND5A, RNASE1, RNASE6, RNASET2, RND3, RNF103, RNF19B, RNF38, RNF44, RNF6, RNFT2, RNH1, RNMT, ROR1, RORA, RP2, RPA1, RPA2, RPA3, RPL10, RPL13A, RPL38, RPL7A, RPS6KA5, RPS6KB2, RPS6KC1, RRAD, RRAGA, RRAGC, RRAGD, RRAS2, RRM2, RRS1, RSAD1, RSAD2, RSF1, RSL1D1, RSRC2, RTL10, RTL6, RTN2, RWDD2A, RXRB, RYBP, S100A1, SAC3D1, SAT1, SAXO6, SBNO1, SCAND1, SCG5, SCGB1D1, SDC2, SDHAF3, SEC24A, SEC24B, SEC24D, SECISBP2L, SELENBP1, SENP5, SENP6, SEPHS1, SERINC1, SERP1, SERPINA2, SERPINB2, SERPINE1, SERPINH1, SETD2, SETD5, SETMAR, SF1, SFPQ, SFSWAP, SGCB, SGPL1, SH2D4A, SH3D19, SHMT1, SHTN1, SIK1, SIK3, SIM2, SIRT1, SIRT7, SIX1, SKIL, SKP2, SLC12A7, SLC16A7, SLC17A5, SLC18A1, SLC18A2, SLC1A4, SLC25A11, SLC25A12, SLC25A15, SLC25A20, SLC25A36, SLC25A38, SLC26A2, SLC2A3, SLC30A1, SLC30A5, SLC31A2, SLC33A1, SLC35B3, SLC37A4, SLC38A1, SLC38A2, SLC38A6, SLC38A7, SLC39A14, SLC39A8, SLC3A2, SLC43A3, SLC4A7, SLC5A6, SLC6A4, SLC6A6, SLC6A8, SLC7A11, SLC7A5, SLCO4A1, SLF2, SLFN12, SLK, SMAD1, SMAD4, SMARCD2, SMARCD3, SMC5, SMCO4, SMIM29, SMOX, SMTN, SMURF1, SMURF2, SNAP23, SNIP1, SNN, SNRNP25, SNRPE, SNU13, SNX16, SNX6, SOAT2, SOCS1, SOCS4, SOCS6, SOD1, SOD2, SORBS1, SOS1, SOS2, SOX7, SOX9, SP2, SPAG9, SPARC, SPC25, SPIDR, SPINT2, SPPL2A, SPRY2, SPSB1, SPSB3, SPTLC2, SPTSSA, SQSTM1, SRC, SREK1, SRF, SRGN, SRSF11, SRSF7, SRSF8, SSX2IP, ST3GAL4, ST3GAL6, STAG2, STAM, STAT6, STBD1, STC2, STK10, STK17B, STK24, STK3, STX10, STX1A, STX3, STX5, STX8, STXBP3, SUB1, SURF2, SWAP70, SYF2, SYK, SYNC, SYNGR3, SYNJ2BP, SYNPO, SYP, SZRD1, TACSTD2, TADA3, TAF10, TAF1C, TAF9, TAGLN, TANC2, TANK, TARDBP, TASP1, TBC1D15, TBC1D17, TBC1D2, TBC1D2B, TBCA, TBL1X, TCEA1, TCEAL9, TCF20, TCF3, TCF7L1, TCF7L2, TCTA, TCTN3, TERF1, TEX261, TFDP2, TFPI, TFPI2, TGDS, TGFB2, TGFBI, TGFBR2, TGIF2, TGM2, THAP10, THAP11, THBD, THBS1, THTPA, THUMPD2, THYN1, TICAM1, TIMM10, TIMM8A, TIMM8B, TIPARP, TJAP1, TJP1, TLE1, TLE4, TLR2, TLR4, TM7SF2, TM7SF3, TMCC1, TMCO6, TMED5, TMEM109, TMEM14A, TMEM160, TMEM177, TMEM223, TMEM39A, TMEM80, TMF1, TMSB10, TMSB15B, TMX1, TMX4, TNF, TNFAIP1, TNFRSF11B, TNFRSF1A, TNFSF9, TNPO2, TNS3, TOB1, TOB2, TOP2A, TOPORS, TOR3A, TOX4, TP53, TP53BP2, TP53I11, TPM4, TPP1, TPR, TRADD, TRAF2, TRAF6, TRAM2, TREX1, TRIAP1, TRIB1, TRIB3, TRIM13, TRIM14, TRIM16, TRIM23, TRIM25, TRIM33, TRIM36, TRMO, TRMT2B, TSC1, TSC2, TSC22D1, TSC22D2, TSEN2, TSG101, TSPAN1, TSPAN31, TSPAN4, TSPO, TSPYL2, TTBK2, TTC17, TTC33, TTLL12, TTLL4, TTPAL, TUBA1A, TUBA1B, TUBB, TUBB2A, TUG1, TUSC2, TVP23B, TXN2, TXNIP, TXNL4B, TXNRD1, TXNRD2, TYW2, UAP1L1, UBAP1, UBE2A, UBE2B, UBE2C, UBE2D1, UBE2H, UBL3, UBQLN2, UBR2, UBR7, UBTF, UBXN7, UBXN8, UCP2, UFM1, UGCG, UGDH, UGGT2, ULK1, UNG, UPF2, UPF3B, UPP1, UQCR10, UROS, USB1, USP1, USP13, USP18, USP36, USPL1, UTP25, UTP3, UTRN, VANGL1, VAT1, VCAM1, VCAN, VCL, VCPKMT, VEGFA, VIM, VOPP1, VPS37B, VPS4B, VSIG2, WAC, WAPL, WBP4, WDCP, WDFY3, WDR19, WDR47, WDR48, WDR5B, WDR7, WDR76, WDR77, WFS1, WIPF2, WIPI1, WNT5A, WRN, WSB1, WTAP, WWC1, XBP1, XIAP, XPA, YBX3, YLPM1, YPEL5, YRDC, YWHAH, ZBED8, ZBTB14, ZBTB18, ZBTB25, ZBTB4, ZBTB40, ZBTB43, ZC2HC1A, ZC3H12A, ZC3H7A, ZC3HAV1, ZCCHC14, ZDHHC3, ZDHHC4, ZEB2, ZFHX4, ZFP36, ZFP36L1, ZFP36L2, ZFX, ZHX2, ZHX3, ZKSCAN5, ZMIZ1, ZMYM3, ZMYM5, ZNF112, ZNF140, ZNF143, ZNF16, ZNF165, ZNF174, ZNF202, ZNF212, ZNF22, ZNF239, ZNF24, ZNF254, ZNF274, ZNF277, ZNF282, ZNF354A, ZNF365, ZNF394, ZNF395, ZNF426, ZNF442, ZNF473, ZNF507, ZNF512B, ZNF557, ZNF83, ZNF84, ZNF91, ZNF93, ZSCAN31, ZSCAN5A, ZYX
Column: 41598_2025_17288_MOESM1_ESM.xlsx-Table_S1_List_of_18_Programmed-Unnamed_4

Genes (71): ABCB6, ANKRD9, AOC1, APP, AQP1, AQP2, ARF1, ATOX1, ATP7A, ATP7B, BACE1, BECN1, CCDC22, CDKN2A, COMMD1, COX17, COX19, CP, CUTC, CYP1A1, DAXX, DLAT, DLD, FADD, FAS, FASLG, FDX1, FKBP4, GCSH, GLS, HEPH, HEPHL1, HSF1, LIAS, LIPT1, MAP1LC3A, MLKL, MMGT1, MT1A, MT1B, MT1E, MT1F, MT1G, MT1H, MT1HL1, MT1M, MT1X, MT2A, MT3, MT4, MTF1, NFE2L2, PARK7, PDHA1, PDHB, PRND, PRNP, RIPK1, RIPK3, SCO1, SCO2, SLC11A2, SLC31A1, SLC31A2, SNCA, STEAP2, STEAP3, STEAP4, TLR3, TNF, XIAP
Column: 41598_2025_17288_MOESM1_ESM.xlsx-Table_S1_List_of_18_Programmed-Unnamed_5

Genes (16): ACTB, ACTN4, CAPZB, CD2AP, DECR1, DSTN, FLNA, FLNB, INF2, IQGAP1, MYH10, MYH9, MYL6, PDLIM1, SLC7A11, TLN1
Column: 41598_2025_17288_MOESM1_ESM.xlsx-Table_S1_List_of_18_Programmed-Unnamed_6

Genes (12): ATG5, ATG7, BECN1, CDC42, CDH1, CTNNA1, CYBB, MYH14, RHOA, RNF146, RUBCN, UVRAG
Column: 41598_2025_17288_MOESM1_ESM.xlsx-Table_S1_List_of_18_Programmed-Unnamed_7

Paper: PMC12391563 (part 1 of 3)
